Paper: PMC12629029
Source: Rummagene, which extracts columns of genes from supplementary tables. Genes are given as human symbols even where the study used another organism, and not in the table's order.

Column: 12958_2025_Article_1493.nxml-Table_1-Unnamed_0
Genes (9): MSH2, MSH6, MSH5, MLH3, MLH1, MSH4, MSH3, PMS1, PMS2

Column: 12958_2025_Article_1493.nxml-Table_3-Gene
Genes (6): PMS1, PMS2, MSH2, MSH4, MSH5, MLH1
